Source: Rummagene, which extracts columns of genes from supplementary tables. Genes are given as human symbols even where the study used another organism, and not in the table's order.

Genes (8): CASP1 NFKBIA NFKB1 CARD8 NLRP3 ELP2 STAT3 CD14
Column: 12920_2024_1799_MOESM2_ESM.csv--Supplementary_table_S2_Comparisons_of_genotype_distribution_allele_frequency_and_genetic_models_of_the_25_SNPs_between_COM_patients_and_healthy_controls

Paper: PMC10823619
